Paper: PMC8064145
Source: Rummagene, which extracts columns of genes from supplementary tables. Genes are given as human symbols even where the study used another organism, and not in the table's order.

Column: aging-13-202781-s003.xls-Annotation-Supplementary_Table_2_The_GO_enrichment_analysis_summary_table_based_on_89_common_DEGs
Caption: 13 clusters with their representative enriched terms were shown in Supplementary Figure 1E and **Supplementary Table 2**
Genes (89): ABI2, ADIPOR1, AGBL4, ARB2A, BCL11A, C12orf57, CCNL2, CCNYL1, CDH9, COX16, COX7C, COXFA4, CPED1, CPSF2, CREB5, CYP4A11, DAP3, DBI, DHRS3, DHX32, DIP2B, DNAJC30, DUSP22, DYNC1H1, ECE2, EIF3D, EIF3K, EPSTI1, FDFT1, FHIP2A, FSD2, GNL3L, HECW2, HINT1, IFNE, IFT57, IHH, JARID2, KLF4, KLHDC7A, KRTAP17-1, KXD1, LRBA, MDGA1, MEGF10, MFSD1, MTMR4, MZT2B, NPC2, OPCML, PAQR4, PARK7, PFDN5, POLR2F, PRDX6, PSMA7, PSMB1, RARB, RBL2, RFX5, RNPEP, RPL24, RPL27, RPL29, RPL31, RPL32, RPL35, RPS10, RPS18, RPS4X, RPS5, RPUSD4, RUNDC3B, SAR1B, SARNP, SFRP2, SLC30A2, SLITRK6, SNX3, SURF4, TMEM117, TMEM17, TNS3, TSPAN8, TTYH2, USP47, UVRAG, WDR86, ZNF287

Column: aging-13-202781-s004.xls-output_identify_20201016105209-Unnamed_7
Caption: common DEGs significantly were enriched in Ribosome, Proteasome, Cholesterol metabolism and Oxidative phosphorylation, etc (**Supplementary Table 3**)
Genes (23): ABI2, ADIPOR1, COX7C, COXFA4, CPSF2, CREB5, CYP4A11, DBI, DYNC1H1, EIF3D, FDFT1, GNL3L, IFNE, IHH, MTMR4, NPC2, POLR2F, RARB, RBL2, RFX5, SAR1B, SFRP2, SNX3
